Paper: PMC3664638
Source: Rummagene, which extracts columns of genes from supplementary tables. Genes are given as human symbols even where the study used another organism, and not in the table's order.

Column: v1.xml-Table_II-Unnamed_0
Genes (7): IL6, EGF, IL4, MMP8, VEGFA, ICAM1, IL10
